Gene lists read by software from the paper's tables and supplementary files (Rummagene). Names were converted to human gene symbols, whatever the organism studied; row order is not kept.

Genes (15): BAX, BCL2, GPX2, HPRT1, IFNG, IL10, IL6, MUC2, NQO1, OCLN, RPL4, TJP1, TLR4, TNF, YWHAZ
Column: 40813_2023_305_MOESM8_ESM.docx-0-Gene_symbola
Caption: an on-column DNase I treatment to remove genomic DNA (gDNA). The concentration and purity (OD260/2**8**)  Additional file 8: Primer sequences used for reverse-transcription quantitative real-time PCR

Genes (14): BCL2, GPX2, HPRT1, IFNG, IL10, IL6, MUC2, NQO1, OCLN, RPL4, TJP1, TLR4, TNF, YWHAZ
Column: 40813_2023_305_MOESM8_ESM.docx-0-Gene_symbola_1
Caption: an on-column DNase I treatment to remove genomic DNA (gDNA). The concentration and purity (OD260/2**8**)  Additional file 8: Primer sequences used for reverse-transcription quantitative real-time PCR

Paper: PMC10074721
